Paper: PMC5407788
Gene lists read by software from the paper's tables and supplementary files (Rummagene). Names were converted to human gene symbols, whatever the organism studied; row order is not kept.

Column: pone.0176284.s004.xlsx-GenesMAD-Human_in_vitro
Caption: selected for hierarchical clustering analysis on the MB values (List available in supplementary files **S4 Table**)  Top 160 genes for each experiment model.Table that includes the top 160 genes of each experiment model ordered by MAD using the MB statistic as input. In the second tab is the order of the compounds presented in each of the hierarchical clustering dendrograms.(XLSX)  Click here for additional data file
Genes (157): ADM, AGXT2, AHSG, ALAS1, ALDH8A1, ANGPTL4, ANGPTL8, ANLN, ARL14, ASPM, AURKA, BCL2A1, BHMT, CCN2, CCNA2, CCNB1, CCNE2, CDC20, CDC6, CDCA8, CDK1, CDKN1A, CDKN3, CEBPA, CEBPG, CENPU, CITED2, CKS2, CLRN3, CPS1, CRELD2, CTH, CXCL6, CXCL8, CYP1A1, CYP1A2, CYP2C8, CYP3A5, CYP3A7, CYP3A7-CYP3A51P, CYP8B1, DDB2, DDIT3, DDIT4, DLGAP5, DTL, DUSP5, E2F8, EFNA1, EIF2AK4, FABP1, FGF21, FICD, FLRT3, FMO1, FOXQ1, FSTL1, G0S2, GCNT3, GEM, GINS1, GPAM, HJURP, HMGB2, HMGCS2, HMMR, HMOX1, HRG, HSPA13, ID1, IER5, IFRD1, INSC, INSIG1, KCNJ8, KIF20A, LDLR, LMNB1, LRG1, LURAP1L, MAD2L1, MANF, MAP1LC3B, MBL2, MCM10, MCM6, MELK, MIS12, MORC4, MTHFD2, NCAPG, NDC80, NDRG1, NFIL3, NPC1, NUSAP1, OIP5, OTUD1, PALMD, PBK, PCDH9, PCK1, PCLAF, PCNA, PCSK9, PDIA4, PPP1R15A, PPP1R3C, PRC1, PTTG1, RACGAP1, RAD51AP1, RASD1, RBM24, RBP5, RGS2, RNF145, RRAD, RRAGC, RRM2, SACK1D, SC5D, SDF2L1, SERPINA7, SESN1, SKP2, SLC20A1, SLC25A33, SLC37A4, SLC3A2, SLC51A, SMLR1, SPAG5, SPC25, SRXN1, SULT1C2, TACC3, TCIM, TDO2, TK1, TLCD3A, TMCC1, TOP2A, TP53I3, TPX2, TRIB3, TRIM22, TRIP13, TSKU, TTK, TYMS, UBE2C, UGT2B15, UHRF1, UPP1, ZNF165, ZWINT
